Gene lists read by software from the paper's tables and supplementary files (Rummagene). Names were converted to human gene symbols, whatever the organism studied; row order is not kept.

Genes (8): CD151, CD55, CD81, CLTA, H2BC21, ITGB1, LGALS4, MAPT
Column: 41467_2025_63167_MOESM4_ESM.xlsx-Supplementary_Data_2-Target

Paper: PMC12381050
